Gene lists read by software from the paper's tables and supplementary files (Rummagene). Names were converted to human gene symbols, whatever the organism studied; row order is not kept.

Genes (2194): AADAT AAGAB AARS1 AASDH AASDHPPT ABAT ABCC4 ABCE1 ABHD1 ABHD10 ACACA ACAD8 ACADL ACADM ACADSB ACAT2 ACLY ACOT13 ACP3 ACSBG2 ACSM1 ACSM3 ACTL10 ACTL6A ACTL7A ACTL7B ACTR10 ACTR1B ACTRT2 ADAD1 ADAM11 ADAM18 ADAM2 ADAM21 ADAM29 ADAM7 ADARB1 ADCY1 ADGRG2 ADH5 ADHFE1 ADI1 ADO ADPRM ADRB1 ADSS2 AFF3 AFF4 AFTPH AGBL3 AGGF1 AGL AGTR1 AHCYL1 AHCYL2 AIDA AIMP1 AJM1 AK3 AK4 AK6 AKAP3 AKAP4 AKT3 ALDH1A3 ALDH3A2 ALDH7A1 ALDH9A1 ALG13 ALG2 ALKBH5 ALOX15B AMD1 AMZ2 ANAPC13 ANGEL2 ANKIB1 ANKRA2 ANKRD13C ANKRD18A ANKRD18B ANKRD29 ANKRD30A ANKRD50 ANKRD53 ANKRD7 ANO4 ANO7 ANXA5 ANXA7 AOX1 AP1AR AP3M1 AP5M1 APELA API5 APIP APOL4 APOO APPBP2 AQP11 AQP5 AR ARB2A ARF4 ARFGAP3 ARFGEF3 ARG2 ARHGAP36 ARHGAP6 ARHGEF26 ARHGEF37 ARID5B ARL1 ARL14EP ARL3 ARL5A ARMC10 ARMCX1 ARMCX3 ARMCX5 ARMCX5-GPRASP2 ARPP19 ASAH2B ASCC3 ASF1A ASNS ASNSD1 ASRGL1 ATAD1 ATAD2 ATE1 ATF1 ATF2 ATF4 ATG4A ATG4C ATG5 ATMIN ATP2C1 ATP5F1C ATP5F1E ATP5IF1 ATP5ME ATP5MF ATP5MG ATP5MK ATP5PB ATP5PF ATP6V0E2 ATP6V1E2 ATP6V1G1 ATP6V1H ATP8B4 ATPAF1 ATPSCKMT ATRAID ATXN10 ATXN7L3B AUH AZGP1 AZI2 AZIN1 B3GALNT1 B3GALNT2 B3GALT9 BAD BAG4 BAIAP2L1 BANF1 BANK1 BBS1 BBS2 BBS4 BBX BCAS2 BCCIP BCKDHB BCL2L2 BECN1 BEND4 BEST3 BET1 BEX1 BEX2 BEX3 BEX4 BEX5 BHLHA15 BICD1 BIK BLOC1S4 BMI1 BMPR1B BNIP3 BOD1L2 BOLA3 BORCS7 BPIFA3 BRCC3 BRK1 BRMS1L BSN BTBD1 BTBD6 BTF3L4 BTRC BZW1 C10orf62 C11orf52 C11orf58 C11orf65 C11orf71 C11orf98 C12orf60 C14orf39 C16orf82 C16orf95 C17orf58 C19orf81 C1D C1orf21 C1orf53 C1orf94 C22orf42 C2CD5 C2orf42 C2orf69 C2orf76 C3orf22 C5orf22 C5orf24 C5orf58 C6orf120 C6orf62 C7orf25 C8orf33 C8orf82 C8orf88 C9orf152 C9orf43 C9orf50 CAAP1 CAB39L CABLES2 CABS1 CACNA1B CACNA2D1 CACNG1 CACNG4 CACYBP CADM2 CADPS CALD1 CALM2 CALR3 CAMK1 CAMK2B CAMK2N2 CAPN7 CAPRIN1 CAPS2 CAPZA3 CARTPT CASD1 CASP7 CAT CATIP CATSPERT CATSPERZ CBLL1 CBLN1 CBR1 CBR4 CBX5 CBY1 CCDC110 CCDC112 CCDC121 CCDC136 CCDC138 CCDC149 CCDC158 CCDC160 CCDC167 CCDC169-SOHLH2 CCDC179 CCDC183 CCDC186 CCDC188 CCDC196 CCDC200 CCDC25 CCDC28A CCDC42 CCDC43 CCDC54 CCDC68 CCDC70 CCDC74A CCDC74B CCDC83 CCER1 CCHCR1 CCK CCNC CCNG1 CCNQ CCSER2 CCT2 CCT4 CCT5 CCT6B CCT8 CD163L1 CD2AP CD38 CDC14B CDC16 CDC37L1 CDC40 CDC42EP5 CDC73 CDH15 CDK19 CDK2AP1 CDK2AP2 CDK7 CDKL5 CDO1 CDYL2 CEACAM20 CENPN CENPS CENPVL3 CENPX CEP120 CEP15 CEP20 CEP70 CETN1 CETN2 CETN3 CFAP206 CFAP210 CFAP36 CFAP61 CFAP65 CFAP69 CFAP91 CFAP96 CFC1 CGGBP1 CGRRF1 CHAC2 CHCHD1 CHCHD2 CHCHD4 CHCHD7 CHIC1 CHM CHMP2B CHMP3 CHMP5 CHRM1 CHRNA2 CHST8 CHUK CHURC1 CIAO2A CIB1 CIB4 CILK1 CIMAP1D CIMAP3 CITED1 CLASP2 CLGN CLOCK CLTC CLTCL1 CMAS CMC1 CMC4 CMPK1 CNBP CNGB3 CNOT6L CNOT7 CNTD1 CNTN2 CNTNAP2 COA1 COA3 COA4 COA6 COBL COBLL1 COG3 COG5 COL9A1 COMMD10 COMMD3 COMMD7 COMMD8 COPB2 COPG1 COPRS COPS4 COPS5 COPS6 COPS8 COPS9 COPZ1 COQ3 COQ4 COQ6 COQ7 CORO1B COX14 COX16 COX17 COX20 COX5A COX5B COX6C COX7A2 COX7A2L COX7C COXFA4 CPA5 CPE CPEB3 CPLANE1 CPNE3 CPNE4 CPSF6 CREB3 CREB3L4 CREBL2 CREBZF CRIPT CRISP1 CRISP2 CRISPLD1 CRLS1 CROT CRY1 CRYBA2 CRYBG3 CSE1L CSMD3 CSNK1A1 CSNK2A2IP CSRP2 CTH CTNNAL1 CTNNBIP1 CTNND2 CTPS2 CUL5 CUX2 CWH43 CXorf51A CYB5B CYCS CYLC1 CYP2R1 CYP2U1 CYP39A1 DACH1 DACH2 DAP DAP3 DAZL DBI DCAF12L2 DCAF13 DCAF17 DCAF6 DCAKD DCLRE1A DCTN3 DCTN4 DCTN6 DCUN1D5 DDAH1 DDHD2 DDI1 DDT DDX1 DDX20 DDX4 DDX43 DEFB119 DEFB123 DEFB132 DEK DENND1B DENR DEPDC1 DEPTOR DESI2 DEUP1 DGCR6L DHCR24 DHRS7 DHX29 DHX40 DIAPH2 DIMT1 DIRAS1 DKKL1 DLAT DLG2 DLGAP1 DLGAP2 DMAC1 DMRT1 DMRTA1 DMRTB1 DMXL1 DNAAF3 DNAAF8 DNAH14 DNAH7 DNAH8 DNAJA2 DNAJA4 DNAJB8 DNAJC19 DNAJC21 DNAJC4 DNAJC5B DNASE2B DNM1L DPH3 DPH6 DPP4 DPP8 DPY19L2 DPY30 DPYSL4 DSTN DTNB DTX3 DUSP15 DUT DUX4 DYNC1I2 DYNLL2 DYNLRB1 DYNLT1 DYRK1B DYRK4 DZIP3 EAF1 EAF2 EAPP EBAG9 EBF4 EDDM3A EEA1 EEF1AKMT2 EEIG2 EFCAB14 EFR3A EI24 EID1 EID2 EIF1AX EIF1AY EIF2A EIF2AK4 EIF2S1 EIF2S2 EIF3I EIF3J EIF4A2 EIF4G2 ELAPOR2 ELAVL1 ELK4 ELL2 ELL3 ELOA ELOVL2 ELP2 EMC8 EML5 ENOPH1 ENPP5 ENTPD5 ENY2 EPB41L4B EPDR1 EPHA5 EPHA6 EPHX2 EPM2AIP1 EPS15 ERCC6L2 ERCC8 ERG28 ERH ERI2 ERI3 ERICH5 ERICH6 ERLEC1 ERMARD ERVH48-1 ESD ESRRG ETFRF1 ETNK1 EVX1 EVX2 EXOC5 EXOSC3 EXTL2 F8 FAIM FAM114A2 FAM135A FAM13C FAM149B1 FAM162A FAM168B FAM169A FAM187B FAM199X FAM204A FAM217A FAM219B FAM220A FAM3B FAM47E FAM81A FAM91A1 FAN1 FASN FASTKD5 FATE1 FBXL17 FBXL7 FBXO21 FBXO24 FBXO25 FBXO28 FBXO4 FBXO8 FBXW11 FCN2 FDPS FDX1 FEM1C FERRY3 FEV FGF7 FGFBP3 FH FHL5 FKBP1A FKBP1B FKBP3 FKBP5 FKTN FLYWCH2 FMN1 FNDC3A FNDC4 FNDC8 FNTA FOCAD FOLH1 FOXA1 FOXP1 FPGT FRMD5 FRMPD2 FRS2 FSCB FSCN3 FSIP1 FTCDNL1 FUBP1 FUBP3 FUNDC1 FUNDC2 FXYD3 FYB2 GABPA GABRB3 GALNTL5 GALNTL6 GAPDHS GARIN1B GARIN4 GARIN5A GARIN5B GARIN6 GARNL3 GBE1 GCC2 GCFC2 GCNT2 GCSAML GCSH GDE1 GFM1 GFM2 GFPT1 GGCT GGN GGPS1 GHITM GHR GJC3 GK2 GKAP1 GLO1 GLRX2 GLS2 GLUD1 GMCL2 GMFB GMNC GMNN GNAI1 GNB1 GNG12 GNG3 GNG4 GNMT GNPAT GNPDA2 GNPNAT1 GOLGA4 GOLGA5 GOLGA6L2 GOLGA7 GOLGA8F GOLGA8G GOLM2 GOLPH3 GOLPH3L GON7 GORASP2 GOT2 GPATCH2 GPD1L GPD2 GPM6A GPN3 GPR156 GPR158 GPR160 GPR176 GPRASP2 GPT2 GRB10 GREB1 GRID2 GRIN3A GRK3 GSKIP GSPT2 GSR GSTA4 GSTM1 GSTT1 GSTT2B GSTZ1 GTF2A1 GTF2A2 GTF3A GTF3C6 GTPBP8 GUCA1A GUCY1A1 GULP1 H1-0 H1-10 H2AC1 H2AC25 H2AJ H2AZ2 H2BC1 HACL1 HADHB HCCS HCFC2 HCN4 HDAC1 HDDC2 HDGFL1 HDHD2 HDX HEBP2 HECTD2 HEPACAM HGD HIBADH HIBCH HIGD1A HINT1 HIPK2 HLCS HLTF HMGB1 HMGB4 HMGCS1 HMGN1 HMGN2 HMGN3 HMGN5 HMGXB3 HNMT HNRNPAB HNRNPLL HNRNPR HOMER2 HOOK1 HORMAD2 HOXA10 HOXA13 HOXA9 HOXB13 HOXD13 HPF1 HPRT1 HRAS HS6ST3 HSBP1 HSD17B12 HSD17B4 HSD17B6 HSF5 HSFX3 HSPA9 HSPE1 IBTK ICA1 ID3 IDE IDH1 IDI1 IER3IP1 IFRD2 IFT20 IFT27 IFT43 IFT57 IFT70A IGIP IGSF5 IKZF5 IL13 IL1R1 IL20RA IL5RA ILF2 IMMP2L IMP3 IMPA1 IMPACT INHBB INPP4B INTS10 INTS12 INTS13 IPO11 IQCF1 IQCK IRAK1 IRGC ISOC1 ITGAE ITIH6 ITLN2 JAKMIP1 JAKMIP3 JPT2 JTB KBTBD11 KBTBD7 KCNC2 KCNMB2 KCNN2 KCTD18 KCTD3 KCTD9 KDM4D KGD4 KHDC1 KHDC1L KIAA1143 KIF17 KIF1A KIF22 KIF2B KIF4B KIF5B KIF5C KIFBP KL KLF9 KLHDC10 KLHDC3 KLHDC9 KLHL1 KLHL10 KLHL12 KLHL20 KLHL23 KLHL42 KLHL9 KLK3 KLK4 KNSTRN KRABD5 KRCC1 KREMEN2 KRR1 LACTB2 LAMTOR2 LAMTOR3 LAMTOR5 LANCL1 LANCL2 LARP4 LARP7 LARS1 LCA5L LCORL LDLRAD3 LDLRAD4 LELP1 LGALSL LHFPL3 LIAT1 LIFR LIMCH1 LIN7B LIN7C LIPT1 LMAN1L LONP2 LONRF2 LPAR3 LPP LRATD1 LRBA LRCH2 LRRC24 LRRC26 LRRC36 LRRC40 LRRC58 LRRC59 LRRC7 LRRC71 LRRC9 LRRCC1 LRRFIP2 LRRIQ1 LRRIQ3 LSAMP LSM3 LSM5 LSM6 LSS LTAP1 LTN1 LUZP2 LYPD4 LYPLA1 LYPLAL1 LYRM2 LYSET LYSMD3 MAB21L1 MACIR MAF MAGED2 MAGEE1 MAGEF1 MAGOHB MALT1 MAOA MAP2 MAP3K13 MAP3K20 MAP3K7 MAP6 MAP9 MAPK10 MAPK11 MAPK12 MAPK8 MAPK8IP1 MAPK9 MARCKSL1 MAT2A MATR3 MAZ MB MBLAC2 MBNL2 MCCC2 MCEE MCTS1 MDP1 MEAF6 MED10 MED20 MED21 MED4 MESP1 METAP1 METTL27 METTL9 MEX3B MEX3D MFF MGAT4D MGST3 MIB1 MICOS10 MICU2 MICU3 MID2 MIEN1 MIER3 MINDY3 MIOS MIPEP MIPOL1 MISFA MKKS MKLN1 MKX MLF1 MLH1 MLPH MMEL1 MMUT MNAT1 MOAP1 MOB4 MOCS2 MON1B MORF4L1 MORF4L2 MORN2 MOSPD3 MPC1 MPC2 MPHOSPH6 MPP7 MPPED1 MPPED2 MRFAP1 MRFAP1L1 MROH2B MROH7 MROH8 MRPL1 MRPL13 MRPL14 MRPL16 MRPL18 MRPL19 MRPL20 MRPL3 MRPL32 MRPL33 MRPL34 MRPL36 MRPL39 MRPL40 MRPL41 MRPL47 MRPL50 MRPL51 MRPL53 MRPL58 MRPL9 MRPS14 MRPS15 MRPS26 MRPS35 MRPS9 MRS2 MRTFB MS4A14 MSI2 MSMB MSTO1 MT1M MT2A MTCH2 MTERF2 MTERF4 MTFP1 MTFR1 MTHFD2L MTHFS MTIF3 MTMR2 MTMR6 MTMR9 MTNAP1 MTRF1L MTRR MTX2 MTX3 MYBPC1 MYCBP MYEF2 MYH15 MYH7B MYO5C MYRIP MYT1 MZT1 MZT2A NAA20 NAA38 NAA50 NAALAD2 NAALADL2 NADK2 NANS NAP1L2 NAP1L5 NAPG NARS1 NARS2 NAT1 NAXD NBDY NBL1 NCAPD3 NCBP2 NCK1 NDFIP1 NDRG1 NDRG3 NDUFA1 NDUFA12 NDUFA2 NDUFA5 NDUFA6 NDUFA7 NDUFA8 NDUFAB1 NDUFAF2 NDUFAF3 NDUFAF4 NDUFAF8 NDUFB1 NDUFB3 NDUFB4 NDUFB5 NDUFB6 NDUFB8 NDUFC1 NDUFS5 NDUFS6 NDUFV2 NEB NECAP1 NEDD1 NEDD4L NEDD8 NEFH NEFL NEMF NEUROG2 NEXMIF NF1 NFIA NFIB NFIC NFIX NFU1 NFYB NGLY1 NHLRC2 NIPAL2 NIPAL3 NIPSNAP2 NIPSNAP3A NKAIN1 NKX3-1 NKX3-2 NLGN4Y NLRP9 NMD3 NME1 NME3 NME4 NME5 NOL11 NOL3 NOL7 NOSTRIN NPDC1 NPR3 NPY NRG4 NRIP1 NSL1 NSMCE1 NSMCE4A NT5C1B NT5C1B-RDH14 NT5DC1 NTAN1 NUBPL NUCKS1 NUDT10 NUDT11 NUDT12 NUDT16L1 NUDT2 NUDT21 NUDT4 NUP133 NUPR2 NUS1 NVL NWD1 NXPH4 NXT2 OARD1 OCRL ODAD2 ODC1 ODF1 ODF2 OR51E1 OSBPL6 OVGP1 OXCT1 OXCT2 OXSM P2RY1 P3H2 PABIR2 PABPC1L2A PABPC1L2B PAIP1 PAK1IP1 PALS1 PANK3 PAOX PAPOLA PAPOLB PAQR3 PARK7 PARL PARP11 PARP6 PARVA PATE1 PATE3 PATE4 PBX3 PCDHA8 PCDHB5 PCID2 PCLO PCNA PCNP PCSK4 PDCD2 PDCD4 PDCD5 PDCL2 PDE11A PDE4A PDE8B PDE9A PDHA2 PDHB PDHX PDK4 PDLIM3 PDLIM5 PDS5A PDXDC1 PDZD11 PDZD9 PENK PET117 PEX1 PEX10 PEX19 PEX2 PEX3 PEX39 PEX7 PFDN1 PFDN6 PFN2 PFN4 PGBDF PGC PGGT1B PGK2 PGM3 PHAF1 PHF10 PHF21B PHF7 PHKA1 PHLDA2 PHOSPHO2 PHPT1 PI15 PI4K2B PIAS2 PIERCE2 PIGF PIK3C2A PIK3CB PIKFYVE PIN1 PIN4 PJA2 PKIA PLA2G2A PLA2G2C PLA2G5 PLA2G7 PLAA PLCB1 PLCB4 PLCZ1 PLEKHA3 PLEKHB1 PLEKHH1 PLGRKT PLPP1 PLPP5 PM20D2 PMEPA1 PMFBP1 PMPCB PNKD PNRC2 POLI POLK POLR1F POLR2G POLR2H POLR2K POLR2M POLR3GL POMP POP4 POP7 POT1 POTEC POTED POTEE POTEG POTEH POTEI POTEM PPA1 PPA2 PPCS PPEF1 PPIA PPIH PPIL1 PPM1E PPM1H PPP1CB PPP1R1B PPP1R2 PPP1R36 PPP1R7 PPP2CB PPP2R5E PPP3CA PPP3CB PPP3R2 PPP6C PRAC1 PRAC2 PRDX1 PRDX2 PRDX3 PRELID3B PREPL PRIM2 PRIMA1 PRKAA1 PRKAA2 PRKCI PRKD1 PRKD3 PRKG2 PRKRA PRM1 PRM2 PRMT6 PROCA1 PRPF19 PRPH2 PRPS1 PRPS2 PRR30 PRRC1 PRRT1B PRSS37 PRUNE2 PSAT1 PSMA1 PSMA2 PSMA3 PSMA4 PSMA5 PSMA6 PSMA7 PSMB1 PSMB4 PSMC2 PSMC4 PSMC5 PSMD1 PSMD10 PSMD11 PSMD13 PSMD14 PSMD5 PSMD7 PSMG2 PSTK PTAR1 PTER PTGES3 PTMS PTN PTP4A2 PTPMT1 PTPN20 PTS PURA PURB PWWP2A PYCR1 PYGB PYGO1 PYM1 PYROXD1 PYURF QDPR QRFP RAB14 RAB18 RAB1A RAB22A RAB23 RAB26 RAB27A RAB27B RAB2A RAB3B RAB3IP RAB4A RAB6A RAB6C RAB6D RAB9B RABEP1 RABGGTB RABL3 RAC3 RAD17 RAD23B RAD54B RALGAPA1 RAMP1 RAN RANBP3L RANBP6 RAPH1 RARS2 RASD2 RASEF RASL10B RASSF6 RASSF8 RAVER2 RBBP7 RBBP9 RBFOX3 RBL2 RBM11 RBM18 RBM27 RBM45 RBM46 RBMXL2 RCAN2 RCAN3 RCBTB1 RCHY1 RDH11 RECQL4 REPS2 REXO2 RFK RFPL1 RFPL2 RFX3 RFX4 RFXAP RGPD6 RGS22 RGS7BP RHEB RHOBTB3 RHOQ RHPN2 RIBC1 RIMOC1 RIMS1 RINT1 RIPPLY2 RLIG1 RLN1 RLN2 RMI1 RNASE11 RNASE4 RNF114 RNF14 RNF141 RNF150 RNF17 RNF180 RNF185 RNF187 RNF2 RNF32 RNF38 RNF41 RNF5 RNF6 RNF7 RNLS RNPS1 RO60 ROMO1 ROPN1B RPA3 RPE RPF1 RPF2 RPL15 RPL17-C18orf32 RPL22 RPL23 RPL35A RPL41 RPL5 RPRD1A RPS19BP1 RPS24 RPS26 RPS27A RPS4Y2 RPS6KA2 RPS6KA3 RPS6KA6 RPS6KC1 RRAGA RRAGB RRAS RRAS2 RRM1 RRM2B RRN3 RSL24D1 RTL8B RTRAF RWDD1 RWDD2A RWDD2B RWDD3 RWDD4 RXYLT1 RYR2 SAAL1 SACM1L SAMD11 SAMD13 SANBR SAP18 SAP30L SAPCD2 SARNP SATB1 SAV1 SBDS SC5D SCAMP1 SCAND3 SCCPDH SCD SCFD1 SCGB1D2 SCMH1 SCML1 SCOC SCP2 SCRN3 SDHAF3 SDK2 SDR39U1 SEC11A SEC11C SEC14L2 SEC22B SEC22C SEC23IP SEC24A SEC61B SEC61G SEC63 SELENOH SELENOT SELENOW SEMA3C SEMG1 SEMG2 SENP8 SEPHS1 SERF2 SERHL2 SERP1 SERP2 SERPINB11 SESN1 SETD6 SETD7 SETD9 SETMAR SF3B6 SGCD SGK3 SH3BP4 SHC2 SHCBP1L SHISA6 SHLD2 SHLD3 SHTN1 SIKE1 SIX1 SIX5 SKA2 SKIC3 SKIC8 SKP1 SLAIN2 SLC12A2 SLC15A2 SLC16A14 SLC1A4 SLC22A3 SLC25A14 SLC25A18 SLC25A30 SLC25A36 SLC25A4 SLC25A40 SLC25A46 SLC26A5 SLC2A12 SLC2A8 SLC30A4 SLC30A9 SLC35A1 SLC35B3 SLC38A11 SLC39A10 SLC39A2 SLC39A6 SLC39A9 SLC41A1 SLC45A3 SLC4A4 SLCO6A1 SMAD4 SMAD9 SMAP1 SMCO4 SMCP SMDT1 SMIM10L1 SMIM11 SMIM14 SMIM15 SMIM19 SMIM20 SMIM26 SMIM30 SMKR1 SMS SMURF2 SNAP91 SNAPC5 SNAPIN SND1 SNRNP25 SNRNP27 SNRNP40 SNRNP48 SNRPA1 SNRPB2 SNRPE SNRPG SNRPN SNTA1 SNTB2 SNU13 SNURF SNX17 SNX25 SNX4 SOCS2 SOCS4 SOD1 SOHLH2 SORBS2 SORD SOX14 SOX30 SP5 SP8 SPA17 SPAG11B SPAG16 SPAG6 SPATA16 SPATA18 SPATA22 SPATA3 SPATA31A3 SPATA31D3 SPATA31D4 SPATA6 SPATA6L SPATC1L SPATS1 SPCS2 SPDEF SPDYE6 SPEM1 SPEM2 SPIN1 SPIN4 SPINK13 SPINK2 SPINK8 SPMIP4 SPMIP5 SPMIP9 SPOCK1 SPOCK3 SPPL2C SPRY4 SPTSSA SPTSSB SPZ1 SRP14 SRP54 SRP72 SRP9 SRR SRRM5 SRSF10 SRSF6 SRSF7 SRSF9 SS18L1 SS18L2 SSB SSBP1 SSPN SSR3 STAB2 STAM STAM2 STAMBP STARD4 STEAP1 STEAP2 STK31 STK39 STON1 STON1-GTF2A1L STPG1 STRAP STX12 STX19 STXBP5 STXBP6 SUB1 SUCLA2 SUCLG2 SUMO1 SUV39H2 SV2B SVIP SWI5 SYBU SYCE1L SYCP1 SYCP2 SYNJ2BP-COX16 SYT1 SYT7 SYT9 SYTL1 SYTL4 TACC2 TADA1 TAF13 TAF2 TAF9 TAF9B TAFA4 TAFA5 TAOK3 TARBP1 TARS1 TATDN1 TBATA TBC1D12 TBC1D16 TBC1D4 TBCA TBK1 TBL1XR1 TBL1Y TC2N TCAF1 TCAIM TCEA1 TCEA3 TCEAL1 TCEAL2 TCEAL3 TCEAL8 TCEAL9 TCERG1L TCP1 TCP10L TCP11 TCTA TDP2 TDRD6 TDRKH TDRP TENM1 TENM2 TENT5D TET1 TEX13A TEX14 TEX15 TEX38 TEX44 TEX46 TEX55 TFAM TFB2M TFG TFPI2 TGDS TGFB3 TGM4 THAP1 THBS4 THOC7 THUMPD1 THUMPD3 THYN1 TIMCC TIMM10B TIMM17A TIMM23 TIMM8B TIMMDC1 TIMP4 TIPRL TKTL2 TLE5 TM9SF3 TMA7 TMCO2 TMCO5A TMED8 TMEFF2 TMEM125 TMEM126A TMEM126B TMEM132D TMEM141 TMEM14A TMEM14B TMEM14C TMEM167A TMEM178B TMEM18 TMEM182 TMEM183A TMEM184C TMEM191B TMEM215 TMEM218 TMEM220 TMEM230 TMEM235 TMEM254 TMEM258 TMEM26 TMEM263 TMEM31 TMEM42 TMSB15A TMSB4Y TNP1 TOM1L1 TOMM20 TOMM5 TOMM6 TOMM7 TP53INP1 TP53RK TPD52 TPD52L1 TPD52L3 TPPP2 TRAPPC11 TRAPPC13 TRAPPC3 TRAPPC4 TRAPPC6B TRIAP1 TRIM36 TRIM37 TRIQK TRMT10A TRMT112 TRMT13 TRMT61B TRNT1 TRPC5OS TRPM8 TRPT1 TRPV6 TRUB1 TSBP1 TSEN15 TSGA10 TSKS TSLIG3B TSNAX TSPAN1 TSPYL4 TSPYL5 TSSK1B TSSK2 TSSK3 TSSK6 TSTD1 TSTD3P TTBK2 TTC12 TTC16 TTC21B TTC29 TTC3 TTC32 TTC39A TTC6 TTC8 TTLL10 TTLL13 TTLL2 TTLL6 TTLL7 TUBA3C TUBA3D TUBA3E TUG1 TUSC1 TUSC2 TUSC3 TWF1 TXNDC17 TXNDC9 TXNL1 TYW3 U2SURP UAP1 UBA5 UBE2A UBE2E1 UBE2E2 UBE2E3 UBE2J1 UBE2K UBE2L3 UBE2N UBE2Q2 UBE2U UBE2V2 UBFD1 UBL4B UBP1 UBQLN3 UBQLNL UBR7 UCHL3 UCHL5 UFC1 UFD1 UFM1 UFSP2 UGDH UHMK1 UHRF2 UMAD1 UNC119B UNC5D UNC80 UPF3A UPRT UQCC2 UQCC6 UQCR10 UQCR11 UQCRB UQCRFS1 UQCRH UQCRQ URI1 USP14 USP16 USP43 USP45 USP9Y UXT VAMP4 VAMP7 VAPA VAPB VASH2 VBP1 VCF2 VEGFB VGLL3 VMA22 VPS26A VPS26B VPS29 VPS36 VPS37A VPS45 VPS54 VPS72 VWA3B VWA5B2 WARS2 WASF1 WASF3 WASHC3 WBP1 WBP2NL WDFY1 WDR11 WDR35 WDR36 WDR41 WDR45B WDR48 WDR7 WDR83 WDR87 WNK3 WSB2 WWP1 XPOT XRRA1 YBX2 YEATS4 YES1 YTHDF1 YWHAE YWHAQ ZBED11 ZBED3 ZBTB1 ZBTB10 ZBTB20 ZBTB33 ZBTB41 ZBTB6 ZC2HC1A ZC3H11D ZC3H15 ZCCHC17 ZCRB1 ZDBF2 ZDHHC2 ZDHHC21 ZDHHC4 ZDHHC6 ZFAND1 ZFR ZFYVE21 ZHX1 ZIC5 ZMYM2 ZMYM4 ZMYND11 ZMYND12 ZNF10 ZNF138 ZNF146 ZNF22 ZNF24 ZNF25 ZNF260 ZNF275 ZNF280D ZNF30 ZNF302 ZNF32 ZNF322 ZNF33B ZNF350 ZNF385B ZNF428 ZNF442 ZNF468 ZNF480 ZNF491 ZNF510 ZNF512 ZNF525 ZNF532 ZNF546 ZNF582 ZNF596 ZNF613 ZNF614 ZNF615 ZNF649 ZNF664 ZNF670 ZNF678 ZNF680 ZNF697 ZNF704 ZNF736 ZNF75D ZNF761 ZNF770 ZNF780A ZNF813 ZNF816 ZNF816-ZNF321P ZNF821 ZNF827 ZNF860 ZNF888 ZNF91 ZNG1A ZPBP ZPBP2 ZRANB2 ZSWIM5
Column: CTM2-12-e987-s008.xlsx-Seminal_plasma-Seminal_plasma-mRNA-differentially_abundant_genes
Caption: Next, we identified differentially abundant genes among these body fluids (Table **S5**)  Supp. Table S5 Information  Click here for additional data file

Genes (601): A1CF AADAC AADACL2 ABCA12 ABCG5 ABI3BP ACE2 ACKR3 ACVR1C ACVR2A ADAMTS12 ADAMTS6 ADGRB2 ADGRD1 ADGRF4 ADGRG7 ADGRL2 ADORA2B AFAP1 AFP AGR3 AKAP9 ALDH18A1 ALG3 AMHR2 ANKRD35 ANLN ANO1 ANP32B ANXA10 ANXA13 ANXA2 ANXA8 ANXA8L1 APOA1 APOA4 APOB APOBEC1 APOC2 APOC3 AQP4 ARHGAP11A ARHGAP20 ARHGEF19 ARSJ ASAH2B BAAT BCAT1 BCL2L14 BECN2 BLACAT1 BMP5 BNIP5 BOC BRINP2 BTN1A1 BZW2 C11orf86 C19orf33 C1QTNF12 C3orf85 C5orf46 C6 CA7 CACNA1D CADM1 CALU CAMKV CAPN3 CAPN6 CAV2 CAVIN3 CCL25 CCND2 CDCA2 CDCA4 CDH10 CDH11 CDH12 CDH17 CDHR2 CDK6 CDKN1C CDKN2AIP CDON CDX1 CDX2 CEL CELF3 CELSR1 CEMIP CENPE CENPF CENPV CERS6 CFAP126 CFAP47 CFHR1 CFTR CHML CHP2 CHSY3 CIB2 CIDEC CIT CLCA1 CLCF1 CLDN6 CLIC5 CLRN3 CNTN5 COL12A1 COL2A1 COL3A1 COL4A5 COL4A6 COL5A1 COL5A2 COL6A6 CPS1 CPXM2 CRABP2 CRACD CREB3L3 CRLF1 CTC1 CTNNA3 CXorf49 CXorf49B CYP26B1 CYP2C18 CYP2C19 CYP7B1 CYTH3 DACT1 DCBLD2 DEPDC7 DHRS11 DIO3 DKK2 DKK3 DLC1 DLK1 DLX5 DNAJC15 DNER DOK5 DPP10 DPYSL2 DSC3 DSCAM DSG1 DSG2 DST DTNA EDA EDN1 EDN3 EDNRA EDNRB EEF1B2 EFNA2 EFNA5 EFNB2 EFNB3 EGFR ELF5 EMID1 EMILIN1 EML1 ENPP1 ENPP7 EPAS1 EPB41L2 EPCAM EPGN EPHA4 EPS8L3 ERCC6 ERVFRD-1 ESCO1 ETNPPL EXO1 F13B FABP1 FABP2 FABP5 FAM3C FBN3 FBXO2 FER1L6 FGD1 FGD6 FGFR3 FHL1 FKBP10 FLNC FN1 FOXA2 FOXC2 FOXJ1 FOXP2 FOXP4 FRZB FSTL3 FZD6 FZD7 GAB1 GABRP GADD45G GALNT13 GATA4 GATA5 GATA6 GCNT1 GDA GIPC2 GJA1 GJB3 GJB4 GJB5 GKN1 GLI3 GNGT1 GOLT1A GPA33 GPC3 GPC6 GPR37 GPR39 GPX8 GRAMD2A GREB1L GSC GSDME GSTP1 GUCA2B GUCY2C H1-1 H1-5 H2AC12 H2AC14 H2AP H2BC17 H2BC3 H3C1 H3C8 HAND1 HAND2 HEBP1 HEPH HIC2 HKDC1 HNF4G HOXA2 HROB HTRA3 IGF2 IGF2BP1 IGFBP2 IGFBP3 IGFL2 IGSF9 IHH IL17RE IL22RA1 IL40 INCENP IP6K3 ISX ITGAV ITGB6 ITLN1 ITPKA JPH2 JPH3 JUN KCNE4 KCNH5 KCNJ12 KCNJ13 KCNQ5 KHDRBS2 KIAA2012 KIF15 KIF20A KIF24 KIF26B KIFC1 KIRREL1 KLC4 KLF12 KLF4 KLF5 KLHL13 KLHL29 KRT14 KRT20 KRT24 KRT5 KRTAP7-1 L1TD1 LAMC1 LGALS2 LGALS4 LGI1 LGR5 LGR6 LMO3 LOX LRFN5 LRP4 LRRC1 LRRC17 LRRC75A LRRTM3 LURAP1L MAGED4B MALRD1 MAMDC4 MAP1B MARVELD1 MASP1 MATN2 MB21D2 MCOLN3 MDFIC MDK MEIS1 MELTF MEP1A MERTK MET MEX3A MFAP2 MGAT3 MISP MMP16 MMP23B MOB3B MOGAT2 MS4A8 MTMR11 MTTP MUC13 MUC17 MUC2 MUC5AC MXRA5 MXRA8 MYO16 MYO1A MYO7B MYRF NAB2 NAT2 NCAPH NECAB1 NECTIN3 NFATC4 NGEF NKX1-2 NKX2-1 NLRP10 NNAT NOG NPC1L1 NPM1 NR0B2 NR1H3 NR1I2 NR3C2 NREP NT5DC2 NTN1 NUAK1 NUF2 NXF3 NYNRIN OAT OLFM3 OLFML3 ONECUT2 OSR1 OTC PAK5 PAM PANX1 PCDH11X PCDHA12 PDE3A PDLIM1 PDLIM4 PHGR1 PHLDB2 PHYHIP PIEZO2 PIGZ PIMREG PITPNM3 PITX2 PIWIL4 PKD2 PKDCC PLA2G12B PLAG1 PLAGL2 PLEKHG4 PLEKHG4B PLK2 PLPP3 PLS3 PLSCR5 PNCK PNMA3 PNMA8B PON2 POU3F1 PPP1R14C PPP2R2B PRAG1 PRAP1 PRDM11 PRICKLE2 PRODH PRR15 PRRT4 PRSS12 PRTG PRX PSD PTHLH PTPRR PTPRU PTPRZ1 PWWP3B PXDN RAB12 RAB13 RAB34 RAB38 RACGAP1 RAI14 RARRES1 RASGRF1 RBFOX2 RBP2 RCOR2 RDH5 REDIC1 REEP1 REG4 RETREG1 RGL1 RGS9 RHOBTB2 RIIAD1 RIMS4 RIN1 RNF128 RNF217 ROBO1 ROBO2 ROR1 ROS1 RP1 RYR3 S100A10 S100G SACK1B SAMD4A SCARA3 SCGB1A1 SCGB3A1 SCGB3A2 SCHIP1 SCT SDC3 SELENOP SEMA3A SEMA4C SEMA5A SERPINA4 SERPINB2 SERTM1 SGCG SH3D19 SH3PXD2A SHH SI SLC15A1 SLC17A4 SLC18A3 SLC1A6 SLC26A3 SLC27A6 SLC2A1 SLC2A13 SLC2A2 SLC30A1 SLC35G1 SLC44A3 SLC46A3 SLC5A12 SLC5A6 SLC5A9 SLC7A10 SLC7A7 SLIT2 SLITRK6 SLN SMLR1 SNAI2 SOAT2 SOX11 SOX2 SPACA3 SPANXN3 SPIN2A SPINK4 SPON1 SPRR5 SPRY2 SPSB1 SSTR1 SSUH2 ST6GALNAC1 ST7 STMN1 SUCO SULT1A3 SULT1A4 SYDE1 TAF15 TBX18 TCF7L1 TCHHL1 TCIM TCP11L1 TCTN3 TDO2 TEAD4 TENM3 TENT5A TES TEX2 TFAP2A TFEC TGFBI TGM2 TH THBS1 THSD4 TICRR TIMP3 TLDC2 TM6SF2 TMEM144 TMEM45A TMEM92 TMTC2 TNNT3 TNXB TP73 TPM1 TPPP3 TPSG1 TRIM31 TRIM63 TRIM71 TRIML2 TRO TTR TUBAL3 TUBB TYMS UGT2A3 UGT2B17 URAD VANGL2 VAV2 VIL1 VIT VSTM2B VTCN1 VWA3A WDR62 WEE2 WIPF3 WNT11 WNT2 WNT5A WNT6 WNT9A XAGE2 XDH ZFTA ZNF423 ZNF488 ZNF608 ZNF703
Column: CTM2-12-e987-s008.xlsx-Amniotic_fluid-Amniotic_fluid-mRNA-differentially_abundant_genes
Caption: Next, we identified differentially abundant genes among these body fluids (Table **S5**)  Supp. Table S5 Information  Click here for additional data file

Paper: PMC9299576 (part 2 of 2)
